Paper: PMC9677111
Gene lists read by software from the paper's tables and supplementary files (Rummagene). Names were converted to human gene symbols, whatever the organism studied; row order is not kept.

Column: Table_4.docx-0-Principal_Component
Caption: components (PC1 and PC2) collectively elucidated 48.40% of the total variation, as mentioned in **Supplementary Table S4(A)**  Click here for additional data file
Genes (3): PCSK9, PCSK7, PCSK5
